Paper: PMC7744961
Gene lists read by software from the paper's tables and supplementary files (Rummagene). Names were converted to human gene symbols, whatever the organism studied; row order is not kept.

Column: ACEL-19-e13276-s004.xlsx-Sheet1-Gene
Caption: or flanking exons. Six introns (in six genes) met all the above criteria (Table **S3**)  Table S3  Click here for additional data file
Genes (6): CPNE1, EIF4A2, FANCL, IFFO1, PHYKPL, RBM4B
